Gene lists read by software from the paper's tables and supplementary files (Rummagene). Names were converted to human gene symbols, whatever the organism studied; row order is not kept.

Genes (35): ADA, ARRB1, ARRB2, B2M, CD8A, CD8B, CREB1, CXCL8, DPP4, DUSP1, GAPDH, GNAI2, GNAS, IDO1, IL1B, IL6, MAPK1, MAPK14, MAPK3, MAPK8, NR3C1, NR3C2, ODC1, P2RX7, PPIA, PREP, RGS2, RPL13A, RPLP0, S100A10, SLC18A2, SLC6A4, TBP, TSPO, UBC
Column: pone.0070787.s003.docx-0-Unnamed_1
Caption: Applied Biosystems 7900HT Fast Real Time PCR instrument using Taqman style primers and probes (**Table S3**)  Targets and primers. (DOCX)  Click here for additional data file

Genes (7): B2M, GAPDH, PPIA, RPL13A, RPLP0, TBP, UBC
Column: pone.0070787.s004.docx-0-Abbreviation
Caption: Averaged expression values from the seven normalization transcripts (**Table S4**)  Normalization transcripts. (DOCX)  Click here for additional data file

Genes (29): ADA, ARRB1, ARRB2, ATF2, CD8A, CD8B, CREB1, CXCL8, DPP4, DUSP1, GNAI2, GNAS, IDO1, IL1B, IL6, MAPK1, MAPK14, MAPK3, MAPK8, NR3C1, NR3C2, ODC1, P2RX7, PREP, RGS2, S100A10, SLC18A2, SLC6A4, TSPO
Column: pone.0070787.s006.docx-0-Gene; pone.0070787.s005.docx-0-Gene; pone.0070787.s002.docx-0-ENSMBL_gene; pone.0070787.s007.docx-0-Gene
Caption: Tension/Non-tension state, and DSS tension item at a FDR of 20% (see Tables S5, **S6**)  Gene expression level associated with Tension/Non-tension state sorted by FDR. (DOCX)  Click here for additional data file

Genes (27): ADA, ARRB1, ARRB2, ATF2, CD8A, CD8B, CREB1, CXCL8, DPP4, DUSP1, GNAI2, GNAS, IDO1, IL1B, IL6, MAPK1, MAPK14, MAPK3, MAPK8, NR3C1, NR3C2, ODC1, P2RX7, PREP, RGS2, SLC18A2, TSPO
Column: pone.0070787.s002.docx-0-Short_ID
Caption: including reported association with depressive disorders, assumed role in depressive pathophysiology, and technical feasibility (**Table S2**)  List of analyzed genes. (DOCX)  Click here for additional data file

Paper: PMC3741306
